Source: Rummagene, which extracts columns of genes from supplementary tables. Genes are given as human symbols even where the study used another organism, and not in the table's order.

Genes (9): CRP, IL10, IL13, IL2, IL22, IL4, IL5, IL6, IL9
Column: pone.0224318.s009.docx-0-; pone.0224318.s008.docx-0-; pone.0224318.s014.docx-0-; pone.0224318.s014.docx-1-; pone.0224318.s001.docx-0-; and 7 more
Caption: correlations using correlation coefficients (Fig 2), and topological parameters were calculated (Table 3 and **S9**)  Topological parameters from network analysis of D0.(DOCX)  Click here for additional data file

Genes (10): CRP, DIO3, IL10, IL13, IL2, IL22, IL4, IL5, IL6, IL9
Column: pone.0224318.s013.docx-1-
Caption: univariate and multivariate analysis was performed using all the studied cytokines from D0, D3 (**S13 Table**)  Univariate and multivariate analysis by Cox regression analysis for D0 and D3.(DOCX)  Click here for additional data file

Genes (8): CRP, IL10, IL13, IL2, IL22, IL4, IL5, IL6
Column: pone.0224318.s011.docx-0-; pone.0224318.s010.docx-0-
Caption: Topological parameters from network analysis of D7.(DOCX)  Click here for additional data file

Genes (7): IL10, IL13, IL2, IL4, IL5, IL6, IL9
Column: pone.0224318.s012.docx-0-
Caption: correlations using correlation coefficients (Fig 2), and topological parameters were calculated (Table 3 and S9–**S12**)  Topological parameters from network analysis of D60.(DOCX)  Click here for additional data file

Paper: PMC6874208
